Source: Rummagene, which extracts columns of genes from supplementary tables. Genes are given as human symbols even where the study used another organism, and not in the table's order.

Genes (10): ATP6V1B1, COG7, CSF3R, CTTNBP2, LRRC24, MBLAC2, NPBWR1, POLB, TNFRSF1A, WWP2
Column: 41598_2019_Article_44089.nxml--gemcitabine
Caption: To identify genes involved in modulating resistance/sensitivity to NUC-**1**  Top ranked genes from MAGeCK analysisTMEM165DCKNTC_0397SIRPDTSPAN12HCN3POMPNTC_0203NTC_0045DDO

Genes (10): COX5A, HM13, HPS5, NAA10, NWD2, PELO, POLR2D, RPL14, WDR43, XRCC5
Column: 41598_2019_Article_44089.nxml--NUC-1031
Caption: To identify genes involved in modulating resistance/sensitivity to NUC-**1**  Top ranked genes from MAGeCK analysisTMEM165DCKNTC_0397SIRPDTSPAN12HCN3POMPNTC_0203NTC_0045DDO

Genes (7): ARL1, CENPE, CLEC19A, NADK2, NCOA3, UBXN2A, UGGT2
Column: 41598_2019_Article_44089.nxml--Unnamed_3
Caption: To identify genes involved in modulating resistance/sensitivity to NUC-**1**  Top ranked genes from MAGeCK analysisTMEM165DCKNTC_0397SIRPDTSPAN12HCN3POMPNTC_0203NTC_0045DDO

Genes (6): ATRNL1, CDHR4, CRYGC, MAP4K5, SH3BP4, TSC2
Column: 41598_2019_Article_44089.nxml--Unnamed_4
Caption: To identify genes involved in modulating resistance/sensitivity to NUC-**1**  Top ranked genes from MAGeCK analysisTMEM165DCKNTC_0397SIRPDTSPAN12HCN3POMPNTC_0203NTC_0045DDO

Genes (10): COL4A1, DDIT4, ERBIN, LHPP, OR51E2, PHTF1, TSC1, TSC2, ZBTB46, ZNF281
Column: 41598_2019_Article_44089.nxml--Unnamed_5
Caption: To identify genes involved in modulating resistance/sensitivity to NUC-**1**  Top ranked genes from MAGeCK analysisTMEM165DCKNTC_0397SIRPDTSPAN12HCN3POMPNTC_0203NTC_0045DDO

Genes (8): CFAP73, DMPK, KCNA3, OR10A5, OR1M1, PCOLCE, RUFY1, TSC2
Column: 41598_2019_Article_44089.nxml--Unnamed_6
Caption: To identify genes involved in modulating resistance/sensitivity to NUC-**1**  Top ranked genes from MAGeCK analysisTMEM165DCKNTC_0397SIRPDTSPAN12HCN3POMPNTC_0203NTC_0045DDO

Genes (8): COQ4, DCK, DCTPP1, NACC2, PYCR2, RASSF7, SYNCRIP, TMEM165
Column: 41598_2019_Article_44089.nxml--Unnamed_7
Caption: To identify genes involved in modulating resistance/sensitivity to NUC-**1**  Top ranked genes from MAGeCK analysisTMEM165DCKNTC_0397SIRPDTSPAN12HCN3POMPNTC_0203NTC_0045DDO

Genes (7): DCK, DDO, HCN3, POMP, SIRPD, TMEM165, TSPAN12
Column: 41598_2019_Article_44089.nxml--Unnamed_8
Caption: To identify genes involved in modulating resistance/sensitivity to NUC-**1**  Top ranked genes from MAGeCK analysisTMEM165DCKNTC_0397SIRPDTSPAN12HCN3POMPNTC_0203NTC_0045DDO

Paper: PMC6529431
